Paper: PMC8033147
Source: Rummagene, which extracts columns of genes from supplementary tables. Genes are given as human symbols even where the study used another organism, and not in the table's order.

Column: mulder_201203_epidelta_bigchangers_supplementarytable_2_ddaa280.xlsx-Sheet1-Unnamed_23
Caption: Only 22 CpGs showed an absolute change >50% over the course of 18 years (**Supplementary Material, Table S2**)  Click here for additional data file
Genes (9): ARID3A CCN5 CSRP3 KCNAB3 NFIX SHANK2 SNED1 SPMIP8 TTC22
